Paper: PMC10692791
Gene lists read by software from the paper's tables and supplementary files (Rummagene). Names were converted to human gene symbols, whatever the organism studied; row order is not kept.

Column: main.nxml--Gene
Caption: used to assess the fold change in gene expression levels relative to the control. **Table 1**  List of primer sequences used for real-time PCRGAPDHReverseCXCR2SOX2OCT4NanogKLF4c-Myc
Genes (6): CXCR2, GAPDH, KLF4, MYC, POU5F1, SOX2
